Paper: PMC12635290
Source: Rummagene, which extracts columns of genes from supplementary tables. Genes are given as human symbols even where the study used another organism, and not in the table's order.

Column: 41467_2025_65023_MOESM5_ESM.xlsx-Fig_2g-HIF_targets_and_gycolysis
Genes (25): PFKP, SLC2A6, SLC16A7, GPI, PKLR, BNIP3, ENO1, GAPDH, HK1, PFKM, PGAM2, PFKL, PGK2, SLC2A1, LDHB, ALDOA, ENO3, PGAM1, HK2, HK3, PGK1, BPGM, HKDC1, LDHA, ENO2
